Paper: PMC8215439
Gene lists read by software from the paper's tables and supplementary files (Rummagene). Names were converted to human gene symbols, whatever the organism studied; row order is not kept.

Column: fnhum-15-654381.nxml--Gene
Caption: formation (HiF), parahippocampal gyrus (PHG), PL, Amg, GP, and striatum (Str). As shown in **Table 3**  Calculated gene presence frequency (in column “Frequency”) from the 21 preselected genes as listed in each rowMARTAPOEPICALMBIN1CLUCR1ABCA7SORL1PLEKHC1CD2APCD33APPPSEN1PSEN2CASSEPHA1PTK2BINPP5DMEF2CCUGBP1MAAD
Genes (19): MEF2C, CD2AP, ABCA7, SORL1, APP, PICALM, EPHA1, SEPTIN4, INPP5D, CR1, PSEN1, CELF1, CLU, FERMT2, PTK2B, CD33, BIN1, PSEN2, APOE
